Paper: PMC11484017
Source: Rummagene, which extracts columns of genes from supplementary tables. Genes are given as human symbols even where the study used another organism, and not in the table's order.

Column: fpubh-12-1442522.nxml-Table_1-States
Genes (5): BSG, COX5A, MMP12, ADK, WHRN
